Source: Rummagene, which extracts columns of genes from supplementary tables. Genes are given as human symbols even where the study used another organism, and not in the table's order.

Genes (5): CASP10 CASP7 CASP8 CASP9 MT-CO1
Column: molecules-26-00791.nxml--Treatment

Paper: PMC7913645
